Gene lists read by software from the paper's tables and supplementary files (Rummagene). Names were converted to human gene symbols, whatever the organism studied; row order is not kept.

Genes (15): MASP2, IKZF2, ANKFN1, GALNT18, CCNJL, ACTL7B, PFKP, SLC25A26, RASAL2, KIF2B, PEDS1, CNPY1, SETBP1, MGMT, ERMAP
Column: dc160285.nxml--Unnamed_0
Caption: increased risk of cardiovascular death per minor allele copy (P = 9.8 × 10−9) (**Table 1**)  Top GWAS loci (P < 1 × 10−5) associated with cardiovascular mortality: effects in the intensive and standard glycemic treatment armsClosest gene*MGMTLINC01333MASP2AX748080CCNJLANKFN1GALNT18LINC01102KIF2BPCGEM1RASAL2TMEM189ACTL7BIKZF2MIR548I1MIR_584SETBP1LOC155060SLC25A26CNPY1PER4ERMAPSUMO1P1PFKP

Paper: PMC5079609
